Paper: PMC10658857
Source: Rummagene, which extracts columns of genes from supplementary tables. Genes are given as human symbols even where the study used another organism, and not in the table's order.

Column: crc-23-0250-s03.xlsx-up_P05_2FC_Fimo_Romi-Ipata_only-Unnamed_2
Caption: C4-2B and NCI-H660 cells relative to control (Supplementary Fig. S16; Supplementary Tables S2 and **S3**)  Supplementary Table 3  Click here for additional data file
Genes (419): MARCHF4, CD22, TRIM29, ATP2C2, NDRG2, GPNMB, HLA-DQB1, SLC26A9, SLC7A10, F5, CA12, NABP1, PLXDC1, CIROZ, TRPA1, SPTLC3, PDE4C, CBARP, LMOD1, HOXD9, MAN1A1, TLR2, COL9A2, UACA, CPNE4, CPT1C, PDGFA, HLA-DMB, SERPINI1, ANXA9, HHIPL1, ADAMTSL4, BTNL9, AMY1C, GASK1B, NFATC4, SATB2, VANGL2, GBP2, RUNX2, MAP6, ROBO2, SEMA6A, CCND2, SMOC2, NEGR1, SIGLEC1, GRAPL, AXL, FIBCD1, LTF, TBC1D4, ADAMTSL1, SYNDIG1, GPA33, AKR1C3, BNIP5, CR2, ROPN1B, SNCB, CLIC2, ICAM5, ADGRF1, BCL11A, TTPA, HSPB7, PTPN5, SERPINE2, NLGN4X, RBMS2, C12orf60, ATP4A, PLPPR4, BTBD19, PCED1B, ITGA1, HOXB9, RAB3IL1, AKAP6, AMN, ATP6V1C2, RGL1, GATA3, POGLUT2, CAVIN3, GSDMA, DNM3, KIF21B, ATCAY, RPGRIP1, CDK6, SLC40A1, PDCL2, PLCB4, FBN2, MSRB3, BMP6, NYNRIN, KLHL29, TLR5, MKX, PCDH17, RGS9BP, TENM1, SMARCD3, TSPAN1, OLFM2, TMPRSS11E, TAS2R31, MOXD1, CCDC69, SLC27A6, OAF, AGR2, COL24A1, INHBE, FGGY, RHEX, PMP22, SLC16A10, ANXA1, STAB2, LRRC15, SLC4A8, NTMT2, CHI3L1, ODAD2, HPCAL4, BHLHE41, KCNH3, SPARC, CHN1, PAH, AKAP12, CPA4, NPY4R, SMO, SRPX2, F2RL1, MAPK10, SLC4A10, CTNNA2, MXRA8, C1orf94, NMNAT2, EFCC1, HES2, MICA, SYT9, CD8A, CACNA1H, SHE, ADM, TMEM255A, SPNS2, C1QTNF6, HR, CLGN, PTPRZ1, NCAN, ZNF385B, ABCC4, CNTN1, ADAM23, ADCY4, LRRC17, CCDC170, FBN1, ASIC4, ADGRF5, GFRA2, SYT11, GPR161, PRTN3, FIGNL2, SLC1A1, ZMYND12, RARG, FCHO1, CDHR4, TRO, ITPR1, SCG2, ABCA8, AREG, DDIT4L, MKRN3, DSCAML1, CDC20B, SH3TC2, NGFR, CAV2, HEY2, MFAP2, TLR6, EDN1, GPR173, LSAMP, BAALC, DOK5, CEACAM7, COL6A2, CREB3L1, POU2AF3, ASB5, EVA1A, CAPN14, ELOVL3, PRRX2, PDZRN3, H1-2, KLK4, FMOD, SPINK13, SIRPA, GFRA4, COXFA4L3, FREM1, NPY, RAB6B, REG1A, FHIT, ACTA2, PRSS3, ANKFN1, ZNF385A, CALB1, CD99, SLC2A4, COL1A2, CNN1, EFHD1, MEGF11, PCSK6, NMRK1, SMOX, CPVL, KCNMA1, ZFP2, ITLN2, DSC3, BCAS1, SLC18B1, DAAM2, GDNF, GIPR, REEP2, PSORS1C1, TINCR, ANKRD34A, STX1B, CHIT1, NCKAP1L, MFGE8, TAFA2, SMIM45, TINAGL1, CLDN11, CYP11A1, WSCD1, PTPN14, JCAD, PTPRU, CASP1, CYP2J2, ABI3BP, MYCBPAP, TTLL6, PCDH10, RCAN2, NSG2, MRC2, PCSK5, STEAP2, PRSS12, KCNMB2, ANKRD22, OTOG, MAP3K15, SEPTIN4, WNT10B, GRIA2, RGMA, TREM1, YBX2, EXTL1, TAFA4, ADGRG5, GGTA1, TSPAN2, SGCD, GATA4, MAGED4B, DCST2, PLXDC2, PDGFC, COL17A1, CADM2, SMAD6, EHD2, PRKCG, PACSIN1, PCDH15, PTH1R, NXPH1, ANO4, CCDC177, CYP4B1, ADGRL2, EML6, FZD4, ZNF404, HES7, SLC16A12, LMCD1, FZD7, STX11, PLD1, FSCN3, NOTO, HLA-DQB2, LARP6, SH2D6, ARMH4, PLEKHS1, KCNJ5, MME, RAB3C, NOTCH2NLB, SNAP91, ART5, COL23A1, CPQ, KIF13A, PAK5, LYRM9, SSUH2, SLC5A5, TFAP2D, PPARGC1A, ARHGAP23, OSMR, PAQR8, SLITRK1, RUNX1T1, NAT16, RAB29, LAMA1, FAM229B, GPR37L1, GABRA2, HCK, RXRG, HTRA1, PCOLCE2, PRR15, FOXD1, NECAB1, ATXN1, FGFR1, PNMA8A, CLCNKA, MPIG6B, SERPINB5, ESPNL, TMPRSS3, RBMS3, BTBD17, EFNA2, AFAP1L2, LYPD3, CCR3, DRC11, FSTL5, GPR162, TCEAL2, FKBP7, MMP11, KCNN1, KLHL32, DRAXIN, LHFPL1, FXYD7, C10orf71, SLC25A23, ETV5, ERICH5, ZNF883, COL4A3, MYOM1, PRDM8, MYH15, PKDCC, SLC4A3, PIANP, LRFN1, RIMS4, VAT1L, CALY, TMEM100, CFAP96, VWA5A, GJB4, POPDC3, CTIF, TP63, NHLRC1, SRCIN1, C9orf43, BEST1, ARHGEF25, FAIM2, ALPL, KCTD19, SLC10A4, CFHR5, ANKK1, SLC45A1, RASSF6

Column: crc-23-0250-s03.xlsx-dn_P05_2FC_Fimo_Romi-Ipata_only-Unnamed_2
Caption: C4-2B and NCI-H660 cells relative to control (Supplementary Fig. S16; Supplementary Tables S2 and **S3**)  Supplementary Table 3  Click here for additional data file
Genes (7): MIP, PSMB10, CFAP119, BCL6B, PCDHAC1, NUDT16L1, ZNF750

Column: crc-23-0250-s01.xlsx-P_0_05_FC_2_in_common-Unnamed_2
Caption: models after treatment with romidepsin while no genes were coordinately downregulated (Supplementary Fig. S12C; **Supplementary Table S1**)  Supplementary Table 1  Click here for additional data file
Genes (103): GPR85, SLC16A2, TMEM92, FCHO1, COL4A6, ANXA1, NKD2, GPR161, CDH3, TXLNB, DACT3, TRABD2A, KANK3, TNFSF9, SNCB, SLC30A3, MEIS3, GFPT2, CFD, APOE, CYP2S1, SEMA6B, PPM1J, PMEL, FBLN5, SAMD14, FEZ1, SLC17A7, CRABP2, FLNC, PPM1N, TMEM59L, TCIM, GABRD, EPHA5, NAT16, MMP17, KCNN1, SLC30A2, POU2F3, CAV2, MFGE8, LAMB3, STX1B, FSTL5, PIANP, CYBRD1, PRRT4, PDZD7, EBF4, RASGRP2, ANKRD34A, TEX19, COL9A3, PRKCG, CNN2, HLA-E, RAC2, OLFM2, FNDC4, HES2, FBLN2, TYMP, LIPH, LANCL3, FSD1, ELOVL3, LMOD1, DNAAF3, RAB31, NOTUM, MAP4K1, SH2D3C, COL1A1, ELFN1, PLEKHD1, HPCAL4, EGFL7, C1QL4, ARC, PALM, SERPINE1, DNAH11, CAVIN1, ESAM, SUSD4, TLR9, LAMA1, CHRD, PAQR5, IGF2BP2, FIBCD1, HLA-DQB1, JCAD, SAMD9L, GIPC3, SAMD11, F2R, LMX1B, NPR1, CRLF1, FGFR4, DRAXIN

Column: crc-23-0250-s01.xlsx-P_0_05_FC_2_grp2_only-Unnamed_2
Caption: models after treatment with romidepsin while no genes were coordinately downregulated (Supplementary Fig. S12C; **Supplementary Table S1**)  Supplementary Table 1  Click here for additional data file
Genes (856): CNGA1, SPAG8, HSD17B14, ACSM3, RHOBTB1, PCOLCE, CFAP43, GYG2, ALOX5, RHOB, IL17REL, BMF, KIF5A, HSPA2, CEP126, ARHGAP23, HSH2D, C14orf132, KLC3, MUCL1, LMAN1L, MUC3A, CAPN13, SPTB, TMEM61, ATP2B3, DENND2A, RIMS3, ALDH1A2, ELN, ITM2C, KRT7, CALCOCO1, KIF3C, VILL, PLCD1, A4GALT, DNAAF19, MYO1F, GPR153, NKX2-8, UNC5B, PLEKHG1, KLF5, NTNG2, SYPL2, BRINP1, SULF2, AHRR, RHBG, RTL5, SLC46A3, SDR9C7, TTR, MOGAT2, SDK2, FBXL2, TMEM151A, TNXB, FAM229B, ACSF2, KDELR3, TINAGL1, RASD2, TTLL6, CD109, PROCR, BASP1, CCM2L, SEMA3B, SLC38A3, IQUB, FMO4, EHD2, ROM1, EML2, CDK5R2, GDF7, GCNT2, CAPG, C3, CFAP300, LOC730098, TLR5, SLC22A16, RCOR2, ABCG2, KCNK9, CITED2, TLE1, TRIM67, MICAL1, ST6GALNAC4, LGALS9, NICOL1, AGR2, STX2, H4C12, EPSTI1, RAET1L, CAPS2, FMNL1, CDKN1C, MYL9, CCNJL, CLU, DAAM2, CD164L2, BICDL2, ARHGEF25, OGDHL, CYP4F22, COL2A1, TNFAIP2, PCOLCE2, CABP4, GRHL3, TMEM37, TENT5B, FEZF1, NFATC4, SIRT4, MAP7D2, KIAA0513, PXDN, IL1RN, S100A6, CASTOR1, ADAM19, TMC1, CCN5, IL11, ETV7, BDKRB2, FBXO2, IL22RA1, CAV1, VCX, NOVA2, TUBB2B, ACHE, CFAP45, RHEBL1, PAPPA2, B3GALT4, KCNH2, DLG4, JAK3, PCSK1N, CCDC89, SAMD12, ZNF385A, SAT1, IFIT1, USH1G, FXYD5, ETNK2, ROPN1L, GIPR, TEX14, KLK1, GDF9, DMKN, BRSK2, HLA-DMA, SNCG, IGSF1, MYZAP, TRPC1, SLC52A3, LMO2, NATD1, ACSL6, CALCRL, STMN4, SGTB, CALCA, MS4A8, PLPPR4, TGFBR2, EPHB6, BMP8B, VPS37D, CDX2, KCNJ8, RASAL1, CPT1C, DGKA, NEFL, KRT80, CACNA1I, NHLRC4, IER3, MAP1B, FXYD6, RTN2, TMEM229B, CYP26B1, TSPAN10, RAI2, DDO, GRID1, COL5A1, CEL, CYP4F12, PRAME, GRIN3B, CDA, FSCN1, H1-2, BGN, UBXN10, SNX31, BAIAP3, SYN2, JAZF1, FAM167A, RNF223, ELF3, PLPP2, PLEK2, EPHA8, KLK7, APOBR, ABCC3, WSCD1, ABCC11, CLSTN3, LDLRAD1, CACNA1G, LRRC49, CD274, DISP2, BBS12, CRYAB, SH3GL2, SAGE1, TBC1D2, VSIR, KCNH3, HMOX1, NSG1, CRMP1, MED12L, HPSE, RNF182, SLC5A5, OTUB2, CUX2, CACNA2D3, CTIF, ERICH2, ATP2A3, AK7, CNTN1, CACNA1H, NCKAP5L, CCN4, PMP22, CEACAM19, TECTA, LHX5, IFIT2, EFHB, SULT1C2, SIPA1, GSN, HLA-DRB5, BMERB1, SHISA4, RASSF2, FAM184A, PHOSPHO1, CUEDC1, GDPD5, FANK1, TRAM1L1, HOXC13, SQOR, MAGEA10, ABCA12, SPTBN4, CDK18, CAPSL, KCTD14, MOXD1, PLA2G4A, NYAP1, OPTN, TAFA4, LRRN2, TAFA2, KRT19, UNC5C, PPP1R1C, MFSD2A, MGAT3, PLA2G2F, HPCA, KRT8, CLIP2, EFHD1, PLA2G10, GRM4, PLA2G4D, CABCOCO1, VIM, FABP6, SCGB2A1, ADGRE2, PLCXD2, COXFA4L3, CYP4F11, BRSK1, NES, KRT20, SNAI3, ARHGAP30, TMPRSS3, FAM171A2, IFI44, AQP7, ACRBP, LHX9, ARAP3, PAK3, TGFB1I1, NOS3, CXXC4, C1QTNF1, NRXN2, COX7B2, USH1C, TPPP, ENTPD3, MAN1A1, GABARAPL1, PIP5KL1, VANGL2, SYT2, TSHZ2, HLA-F, CAMKV, BDH2, CDC42EP5, VWA5A, FAM107A, INHBA, AMPH, HOXC12, KIF26A, IGSF3, NOD2, BEST1, MAT1A, COL13A1, LGR6, TMEM86A, DIO3, RAB6B, SYNC, TCP11L2, SLC22A17, ZCCHC12, NBL1, ZNF516, VWA7, SERPINE2, H2AC8, RBP7, FZD2, RAET1G, GNA15, CPEB1, TSHZ3, LAMB2, ID2, RNF39, TCF7L1, FLT3LG, AOC1, TINCR, DPYSL4, CORO1A, GBP2, DKK3, PDGFRL, SHOX2, CYP4B1, MAPRE3, NMB, SRRM3, LYNX1, GPR158, KCNB1, CLIC3, TMPRSS11E, DNAJC12, OAS1, LAMB1, PCDH10, GLI1, RAB29, ACAA2, QPRT, DRAM1, ARMH4, PGLYRP2, CDKN1A, SYT4, HLA-B, NKX1-2, CCT6B, CATSPERQ, ID3, FHAD1, APOL3, CTTNBP2, KBTBD3, SH3TC2, CARMIL3, APBB1, IQCN, ADAMTS1, PADI2, UBE2L6, SHC2, TENT5A, TIPE1, GSDME, ABLIM3, TIMP2, BCAN, EPHA1, DAB2, KREMEN1, RBP5, PLAG1, PABPC5, PTPRH, AGT, NMRK1, NID1, ARMH1, PLXDC1, TMSB4X, SVEP1, AFAP1L2, SPAG4, MICB, GUCY1B1, CEND1, FOXD2, L1CAM, CES1, SORCS2, ZNF843, SCARA5, AK8, ADCYAP1R1, KLK15, EPHB2, MSN, SPMIP4, DNAI1, HSPB8, HSPB7, RIIAD1, HYDIN, MX2, ESPN, SERPINB5, LGALS1, LPCAT2, C2CD4C, SLC16A3, CCDC87, ID1, PAQR8, RCN3, SMIM10L2B, PDE4C, VGF, SEMA6C, ENG, DUSP15, C6orf52, KIF17, RASL11A, SYT3, PLAAT3, S100A9, DEGS2, TMOD2, TSPEAR, CDKN2B, EFNA3, CIMIP2C, TGM1, GALNT16, ABCC8, HAP1, PNMA2, DISP3, RDH12, TMCC2, ALDH1L1, TAF1L, CBLC, WNT4, LRP1, SAMD9, LPAR5, ZNF608, NXPH3, ATOH8, FBXL16, NME7, CCK, DLX3, PITPNM1, TPPP3, ID4, NMNAT2, FCHSD1, CYP1A1, VAV3, APLP1, KCNQ1, FBXO15, MPIG6B, SYNGR3, SYTL5, DLL4, KIFC3, IL1R2, HEPH, S100A14, TSPAN7, SYT12, AREG, ACSL4, FOXD3, ZCWPW2, GEM, SLC29A4, ABTB1, LYPD3, PDE2A, FAIM2, ZBTB46, LARP6, TRIL, PXDC1, ULBP2, MT1F, CACNG4, PIK3R5, DOK4, BNIPL, PLEKHG6, FUT3, GALK1, ARHGAP4, PLEKHB1, THBS1, GOLGA7B, CRYBG2, SYT5, MAGI2, RASSF4, ADAMTS7, ASS1, GLRX, ITGA7, SLC16A5, SCN1B, APOD, KNDC1, MRAS, DEFB1, CYP2E1, MUC12, KIF5C, COL16A1, SH3BGR, KCNK6, SH2D5, DPYSL2, CA11, MT3, SGPP2, DLL1, TACSTD2, LIMD2, RND1, TRIM29, NGFR, SYTL3, ARL4D, NFASC, LCA5, LRATD1, RAG1, ALOX15B, ADAMTSL5, SCNN1B, AKR1D1, POPDC1, GBP5, FBP1, PPP1R1A, EMP1, GPSM3, CYP1A2, TNS4, MDH1B, KLHL1, MAPK4, LINGO1, ATOSB, HSD17B6, PALD1, LRFN2, MB21D2, GPRC5A, KLF13, CAPN5, VASH1, PDZD4, COPZ2, PRSS27, SCN5A, SYT1, DHRS2, CYP4F8, PELI2, C19orf81, B3GAT1, CEACAM5, CARNS1, P4HA2, HTR3A, PPP1R16B, DNER, PAM, CHST1, ADM, CEACAM1, VSTM5, SH3GL3, NCMAP, SEMA7A, PLCG2, DPYSL5, MAF, CYSRT1, SELENBP1, NRIP3, PLCH2, SEPTIN4, S100A4, SHF, CERK, PAX2, MSX2, RTBDN, STUM, CMTM3, SRPX, SCUBE1, NKX6-1, IL36RN, AGR3, ELFN2, DENND2C, CIB2, ENO2, ITGA3, ALDH7A1, PIK3AP1, CALCB, TTYH1, TSPAN2, NOXA1, DNAAF9, SYNPO, LMCD1, CHD5, TNNT1, RABAC1, DEPP1, TENM4, VGLL3, TMEM108, CACNA1C, PADI3, NRXN3, SPSB1, IFI27L2, UGT1A6, RRAS, BCAS4, CRISP3, SUSD5, ITGA5, ABCA4, MAP6, FYN, TMCC3, STING1, SCAMP5, RADIL, TRIB2, HLA-DPA1, SLC45A1, PDK4, AKAP6, GJA3, ATP1B2, TGFB1, ERC2, TMEM40, SMARCD3, CES4A, EPB41L4A, PLB1, UPK1A, TMPRSS13, FAM131C, SLC6A12, OASL, VSTM2L, KSR1, TWF2, SMIM1, FLT4, IGFBP5, A2ML1, XG, ALDH1A1, AZIN2, GRID2IP, TESC, HR, RBM20, PTGDS, HLA-DPB1, DTX1, FAM131B, CD163L1, DRC12, ADAM23, ADRA2C, CCDC184, EMILIN2, RFX2, CHRNE, REEP2, RINL, SGSM1, PSMB9, SCN4B, IFI27, ODAD1, MAP3K12, DCDC1, PROC, ODAD3, MXRA7, SLC4A8, GALNT6, ADGRD1, SPTSSB, ASRGL1, IFITM1, FAM110C, CLMB, C1R, ATP8B2, SYCE3, ACSM1, NDRG4, PBXIP1, CAPN12, ZNF365, MAML2, AKT3, KIAA0319, TMEM121, NTN4, CIMAP3, RHBDL3, SLC8A2, BTN2A2, GNAO1, ESRRB, PABPC1L2A, MCAM, SOX11, ACKR2, HERC5, PRSS22, CYB5R2, SLC1A1, LOC728392, MVP, LGI3, ZNF280A, ANKRD34B, NACAD, LRRC10B, FKBP1B, MRC2, KCTD17, VCX3B, PLXND1, VAT1, NYNRIN, HLA-DRA, DISC1, TNFSF10, ZNF385C, MLF1, CRABP1, SPOCD1, HRK, IGSF22, DENND3, FSTL3, CCDC69, SCD5, CHST11, SV2A, SHANK1, WLS, DUSP2, GAL3ST4, ZNF671, MSRB3, EFNB3, RENBP, IFI6, MS4A15, TTC9, WNT3A, FBN3, CPNE5, HLA-DRB1, RHOF, MMP11, LRRC4B, PTGS1, CCDC88B, VCX3A, NPAS1

Column: crc-23-0250-s01.xlsx-P_0_05_FC_-2_grp2_only-Unnamed_2
Caption: models after treatment with romidepsin while no genes were coordinately downregulated (Supplementary Fig. S12C; **Supplementary Table S1**)  Supplementary Table 1  Click here for additional data file
Genes (254): MNS1, ZNF724, LYAR, RFC5, TUBA1B, CENPU, ARHGAP33, C4orf46, UNG, DDX11, GEMIN4, TIMELESS, ZBED3, NUP188, NCAPG2, TRIP13, KIF23, MPDU1, ATAD2, ZNF367, GTF2IRD2, SGO2, ATAD5, LMNB1, MCM4, CKAP2L, MELK, MBNL3, CCDC150, KNL1, SMC4, ZNF714, DHFR, ZNF726, CENPP, TLCD3A, RFC4, CDT1, POLD3, NPIPA5, CCDC18, CPAP, CENPM, CENPL, LIG1, COLGALT2, ZNF512B, BRCA2, KIF4A, PLK4, ANLN, NUDT15, CDK2, PCNT, SKA3, TNFRSF13C, MCRIP1, LRRC45, TK1, SASS6, DHRS11, WDR76, AURKA, CCNE2, RMI2, TMPO, CENPK, NUDT1, CCNB1, ALYREF, DCK, CLN6, E2F1, CDCA7, KNTC1, POLQ, KCTD15, NCAPH, TMEM201, CENPQ, POLR1G, CEP128, SERPINF1, RYR3, ADI1, LIN9, MCM3, PCLAF, RTEL1, ATAD3B, CHEK2, POLE4, C13orf46, FEN1, RNASEH2A, DNMT1, SRCAP, SLC5A3, WDR62, CENPN, FCGBP, RFC3, CENPO, ZNF695, MYBL1, FIGNL1, ZWILCH, XRCC2, TBX1, TEDC1, ORC1, PRC1, CLSPN, H2BC11, CEP152, CIP2A, HMGN2, SRRM2, CDC6, DUT, TTF2, ZCWPW1, ERCC6L, HSD3B7, MCM5, RRM1, CHAF1B, COQ2, CHEK1, KLHL35, CSPG5, TONSL, HELLS, SLC25A19, RAD51AP1, ERVMER34-1, DTL, POLA1, TELO2, SKA2, VRK1, CREB3L4, GINS3, SLC25A15, MYB, HAUS8, CDCA3, TYMS, ZNF273, ENTR1, ZWINT, CENPE, SLF2, FANCA, KIF20B, RCCD1, FOXM1, SMC2, ABHD14A, MTBP, GINS1, CNTNAP2, MCM8, WDHD1, DDIAS, MCM2, DSCC1, RECQL4, PIDD1, STIL, C5orf34, EXO1, DTYMK, PCNA, CAD, PFAS, ZNF837, UHRF1, MYBL2, POLE, MCM7, POLA2, USP1, NEMP1, DBF4, TEDC2, ARHGAP11B, INCENP, LOC112694756, RAD54B, CENPH, CHAC2, TBC1D10C, GTF2IRD2B, NCAPD2, FAM111B, RRM2, IGFLR1, FIRRM, FANCI, HMGB2, PARPBP, NCAPD3, IGF1, DNAJC9, MYO19, FANCM, MMS22L, LRR1, DNA2, GBE1, TUBA3D, SPDL1, HMGB1, PPP1R3E, CHAF1A, QRICH2, PMF1, GPRASP1, E2F8, FBXO5, TMEM97, ATF5, MAD2L1, SLC1A3, MCM6, CDC25A, BRME1, GREB1, CBX5, BRI3BP, CEP135, ARHGAP11A, DEPDC1B, ARHGEF39, MTARC1, RTKN2, TCF19, BUB1B, GEN1, ZNF730, ZNF107, DIAPH3, KIF22, C9orf152, MASTL, ECT2, KIF11, FLRT1, SLF1, ZGRF1, RAD18, TUBA3E, MDC1

Column: crc-23-0250-s01.xlsx-P_0_05_FC_2_grp4_only-Unnamed_2
Caption: models after treatment with romidepsin while no genes were coordinately downregulated (Supplementary Fig. S12C; **Supplementary Table S1**)  Supplementary Table 1  Click here for additional data file
Genes (146): SLC7A7, L3MBTL3, PROS1, ABCC4, MCOLN2, FADS6, ADGRE5, SLC38A5, ADAP2, SLC27A1, CHST6, GRM5, CCKBR, MTTP, CASP10, GAL, NCAN, BST2, ACP3, FOXA3, TTC9B, GALNT5, REEP6, AGAP2, GNAT1, PDGFA, BCHE, PDE4A, YPEL4, WNT10B, ATP8B3, C2orf72, CCN2, ICAM1, TSPAN8, IFITM2, CBARP, FN1, PRELP, TMEM54, CAPN6, EPB41L2, HBA2, DOC2B, GJB2, PPP1R14A, SERPINB9, ROBO3, AMN, PALM3, DHH, ADAMTSL4, KIF12, RAB3IL1, PRAP1, DMBX1, DLX4, TMEM200B, PLTP, HTR6, CPS1, OLFML2A, PCSK5, IRX4, SPATA12, SUSD3, NDNF, PRRT1, PCP4L1, CR2, CREB3L1, CSDC2, CPXM1, ANKRD45, IGSF10, CILP2, CYS1, TPH2, NCCRP1, NPW, MN1, SH3RF2, PRSS3, CCDC158, CHRNA7, CCDC80, DUSP9, PCDH18, ADGRG6, CGREF1, CD248, CPLX3, SLC9A9, TMEM255A, SMO, SCRT1, ARHGAP36, ADAMTS6, BHMT, NOTCH3, COL6A2, CXCL14, ARHGDIB, PLA2R1, TNFRSF10B, NAALADL2, METRN, EFNA4, GJA1, GPR37L1, TMEM132E, BATF3, PTGES, FAM89A, COLEC12, PTPN14, C1QTNF2, TSPAN33, RARG, BMP6, LRRC36, CERS1, KCNJ4, IGF2, F5, ABCG4, LTBP4, MXRA8, SPINK2, KREMEN2, SERPING1, SLC2A4, ALPK1, BMP3, CD34, DIRAS1, PHYHIP, MICA, KLK14, TREM1, NDRG2, COL1A2, ERBB4, MLXIPL, TLCD2, FGFRL1

Column: crc-23-0250-s02.xlsx-up_P05_2FC_Fimo_Romi-Ipata_only-Unnamed_2
Caption: ipatasertib + romidepsin treated C4-2B and NCI-H660 cells relative to control (Supplementary Fig. S16; **Supplementary Tables S2**)  Supplementary Table 2  Click here for additional data file
Genes (110): CLUL1, TWF2, IL13RA2, IGSF21, TP53I3, S100A4, FGFR4, COL4A4, GALK1, PLCD1, PPARG, HLA-B, PRPH, C17orf107, CASP4, TFF3, SYT15, SOD3, SLURP1, NECAB2, RASGEF1A, TMEM145, ZDHHC24, JOSD2, PLD3, CYP11A1, COL9A2, LARP6, RTL5, RTBDN, CFD, BFSP1, MFGE8, COX7B2, CAPG, ZNF579, ADAMTSL4, GRID2IP, FAM184B, CD8A, ARMC12, ACBD4, ZDHHC1, SLC4A3, TRPM8, APOBEC3F, SERPINI1, PRAF2, TFF1, NAT16, GNG13, KCNJ13, SCIN, LRRC36, CAPN9, TRIM49, SYNGR1, ATP8A2, ACSM1, EGFL7, DNAAF3, MT3, TMEM255B, TMSB4X, ASS1, MT1F, KCNQ1, FAM229B, MGST3, UBTD1, ACOX2, PMEL, PLEKHA4, A1BG, NICOL1, ABHD1, CITED4, VCX3A, ANO9, MMP28, GPSM3, FMO4, CNFN, SPEGNB, PRSS27, TSPAN1, DTX3, NCALD, SMARCD3, MISFA, FHIT, ADGRE5, P2RX2, DDAH2, RABAC1, TTR, PRR36, IGF2, MUC5B, GSTA2, HFE, MUC1, C19orf81, OGDHL, EFHD1, CASTOR1, CHPF, KCNMB4, PDLIM2, CD177

Column: crc-23-0250-s02.xlsx-dn_P05_2FC_Fimo_Romi-Ipata_only-Unnamed_2
Caption: ipatasertib + romidepsin treated C4-2B and NCI-H660 cells relative to control (Supplementary Fig. S16; **Supplementary Tables S2**)  Supplementary Table 2  Click here for additional data file
Genes (79): SMCHD1, NBPF26, HAUS3, GPR75, PRKDC, MIS18BP1, PNISR, AP4E1, MCMBP, PEG3, LIN54, MAP3K4, SMC5, DMTF1, HLTF, PRIMPOL, FAM186B, NFKBIZ, ZNF799, NEDD1, STAG1, DEPDC4, ZNF354B, IPO11, MYSM1, SLF2, TEAD1, PDCD6, TENM1, DCLRE1C, NEK10, ARL13B, CBX5, POLE, ALMS1, MAP3K20, SMG1, LRRCC1, ZNF460, ANKRD18A, TAF3, NEMP2, USP37, RBM14-RBM4, RIF1, MRE11, UNC5CL, CFAP70, CRYGS, BTAF1, ZNF431, ZNF44, GPD2, DCLRE1A, SLC25A27, PCNT, PAXIP1, SMC3, TET1, POMK, SPDYA, MYO5C, TRIM45, ERI1, SHPRH, U2AF1, CASP8AP2, CEP192, DMXL2, MPHOSPH9, SMC6, ZNF678, CRYBG3, ITFG2, PBX4, SPIN4, CTDSPL2, SMC1A, NUP50
